Paper: PMC11284644
Source: Rummagene, which extracts columns of genes from supplementary tables. Genes are given as human symbols even where the study used another organism, and not in the table's order.

Column: NIHMS2000775-supplement-1.pdf-15-Unnamed_0
Genes (5): XRN2 CKS2 GAPDH MYCN DDX1

Column: NIHMS2000775-supplement-3.xlsx-Sheet1-5_UTR_sequences_cloned_upstream_of_luciferase_in_pcDNA4_plasmid
Genes (20): CHAF1A PHOX2B CCND1 XRN2 CDK4 HERC2 JUN DDX1 EIF4A1 TLX2 RPS3A MYC CDC6 ACTB TP53 MYCN CKS2 AURKA GSK3B CDK6
